Source: Rummagene, which extracts columns of genes from supplementary tables. Genes are given as human symbols even where the study used another organism, and not in the table's order.

Genes (22): CCL17, CCL19, CCL2, CCL21, CCL22, CCL3, CCL5, CCR2, CCR4, CCR7, CCRL2, CDC42, CX3CL1, CX3CR1, CXCL1, CXCL12, CXCL3, CXCR4, CXCR5, DOCK8, IL18, XCL1
Column: 43556_2021_58_MOESM1_ESM.doc-0-
Caption: more quickly than DC vaccines loaded with neoantigens, which can save time for patients [**1**]  Additional file 1: Table S1. The detected cytokines, chemokines, chemokine receptors and their primers. Table S2. The detected microRNAs and their primers. Figure S1. DP7-C/TCL-DCs do not enhance the antitumor effect of DC vaccines. Figure S2. The antigen uptake and presentation efficiency of DCs. Figure S3. The maturation of DCs and the secretion of cytokines by DCs were detected. Figure S4. Metabolomics sequencing results of DP7-C-treated DCs. Figure S5. Gene expression analysis of metabolite-treated DCs. Figure S6. HE staining-based analysis of major organs from each treatment group. Figure S7. The effect of vaccine formulation on DC toxicity and DC polarization

Paper: PMC8643384
